Paper: PMC12141053
Source: Rummagene, which extracts columns of genes from supplementary tables. Genes are given as human symbols even where the study used another organism, and not in the table's order.

Column: mmc2.xlsx-Supplementary_Table_2a-Unnamed_3
Genes (12): HRAS, ROS1, RET, ERBB2, KRAS, NRAS, ALK, MDM2, STK11, BRAF, EGFR, MET

Column: mmc2.xlsx-Supplementary_Table_2b-Unnamed_3
Genes (27): IDH2, JAK2, CDKN2A, CTNNB1, AKT1, TP53, PIK3CA, RET, RB1, FGFR3, KRAS, MAP2K1, FGFR1, STK11, NOTCH1, ROS1, IDH1, EGFR, ALK, FGFR2, ABL1, KIT, RIT1, MET, ERBB2, BRAF, NRAS

Column: mmc2.xlsx-Supplementary_Table_2c-Unnamed_3
Genes (351): TMPRSS2, PGAP3, INPP4B, GATA6, CCND3, FBXW7, PPARG, MYD88, GID4, TIPARP, NOTCH2, CREBBP, RET, MAP3K13, KDM5A, DDR1, GNAQ, MEN1, NUTM1, CD274, CD22, PARP3, TSC1, RARA, BCL2, CTNNA1, HOMEZ, NPM1, RPL6, IKBKE, MUTYH, AKT3, ZNF217, CSF1R, CBFB, MYCL, SLC34A2, ALOX12B, PDCD1LG2, BCL2L2, PCID2, FGF19, RAD51, PPP2R1A, ERRFI1, PTEN, IRF4, PRKAR1A, CTCF, HSD3B1, DDHD2, SYK, NTRK2, NBN, MSH3, XPO1, TNFAIP3, FGF23, FGFR1, MSH6, SNCAIP, FANCC, NTHL1, TERT, DIS3, FGF6, PIK3CA, KIT, EGFR, MAP2K2, SUFU, FGFR4, WT1, TIMM8B, ALK, MST1R, CDC73, NSD3, SETD2, RPTOR, PIK3R1, POLE, TEK, RAD54L, MAPK1, CDK12, P2RY8, ERCC4, CIC, ESR1, MPRIP, BCL2L1, EP300, BRD4, PPP2R2A, POLD1, MAP2K4, APC, SDC4, ETV6, MLH1, RICTOR, DDR2, RAVER2, NDUFB2, PAX5, GATA3, BRAF, LTK, ARFRP1, CDK6, IGF1R, XRCC2, FGF12, CTNNB1, MAF, NOTCH1, SMARCA4, MTAP, CD74, PTCH1, PRKN, UQCC5, CBL, NPAT, CDKN1A, TNFRSF14, IDH2, PMS2, MED12, SDHA, BORCS8-MEF2B, KMT2A, BRIP1, MKNK1, TENT5C, ATRX, SPEN, FGF3, TBX3, MTOR, TET2, CD70, EZR, PRKCI, GATA4, DAXX, FANCA, BORA, SGK1, CCND1, ACVR1B, SDHB, CCNE1, RAC1, ELAC1, CRKL, AP3D1, RERGL, CASP8, FGFR3, GABRB2, MAP3K1, MSH2, NOTCH3, KLLN, CALR, CDK4, CXCR4, H3-3A, NKX2-1, MKRN2, TSC2, AMER1, EED, EPHB1, EPHA3, NFKBIA, CDKN1B, OSMR, HNF1A, KRAS, FUBP1, ETFRF1, RAD51C, GNAS, IRF2, GNA11, ATR, BCOR, BARD1, PTPN11, RAD51B, NTRK1, CD79A, SDHC, BCR, SRC, MCL1, MYB, RAD52, RNF43, RAD21, PDCD1, MYC, AXIN1, EWSR1, PARP1, DHX8, KEL, CDKN2C, NSD2, ROS1, KMT2D, SH2D2A, PIM1, IRS2, VEGFA, TSPAN31, GRM3, NF1, PTPRO, KDM6A, FIP1L1, SMAD2, KDM5C, MPL, ITGBL1, BTK, CYP17A1, EMSY, CDK8, ZNF276, FGFR2, RSPO2, JAK1, CCND2, RMI2, CD79B, PIK3C2G, AXL, MDM4, STT3A, GNA13, HDAC1, ASXL1, KLHL6, HGF, BAP1, DNMT3A, IKZF1, NDUFB11, MRE11, SMO, TYRO3, CDH1, HRAS, BRCA2, PARP2, CSF3R, ERBB3, BCL6, KEAP1, GSK3B, VRK2, PDK1, ARAF, SMARCB1, ZNF703, BTG1, BTG2, NRAS, PIK3CB, SDHD, AURKB, STAT3, UTP23, FLT1, AKT2, AURKA, SMAD4, GABRA6, REL, STK11, KDR, FH, PBRM1, IDH1, JAK2, NTRK3, FOXL2, SDCCAG8, BCORL1, PDGFRB, TGFBR2, PALB2, FGF4, RAF1, ATM, FLT3, DHFR, BRCA1, DOT1L, MAP2K1, FGF10, FANCL, JUN, RB1, FAS, CHEK2, FGF14, ARID1A, ACTA2, MET, NT5C2, ETV5, RERG, PRDM1, LYN, EPHB4, CARD11, JAK3, SF3B1, CUL3, AKT1, U2AF1, NF2, PIK3C2B, TP53, QKI, RBM10, FANCG, EZH2, ERBB4, ERG, NFE2L2, CNNM2, CHEK1, ERBB2, SPOP, CUL4A, STAG2, AR, MERTK, MDM2, ID3, PPP1R3E, MITF, VHL, MYCN, ABL1

Column: mmc2.xlsx-Supplementary_Table_2d-Unnamed_3
Genes (532): NPM1, PMS1, CHD4, PALB2, NSD1, NF1, SH2D2A, SF3B1, AMER1, CRKL, TET2, PRSS8, BARD1, RHOA, FAS, FANCC, LATS1, DNMT3A, TP63, TSC1, MAP3K1, ROS1, AKT2, FRS2, FGF14, NAB2, RAB35, TOP2A, PIK3R1, STK11, CDK8, SMC3, GRM3, MST1R, FOXO1, TSPAN31, KDM5A, KLC3, STAT3, IGF1, SDCCAG8, MAP2K2, VEGFA, PMS2, NOTCH2, RECQL4, DDR2, ZBTB7A, RYBP, MAPK1, MYB, TNFAIP3, FGFR3, EGFR, SMAD2, JAK2, CSF3R, FLT3, MGA, NKX3-1, FGF3, ZNF703, FAT1, SPTA1, FYN, GLI1, FANCG, NTRK3, RHEB, MAP3K13, CUX1, CTNNA1, DIS3, BCL2L1, AP3D1, BCOR, KIF5B, LYN, DICER1, EPHA3, PAX8, EPCAM, MPRIP, MALT1, STAT4, CDK4, CD274, NDUFB11, SMARCA4, PAX5, MEN1, FUBP1, FANCI, RARA, FH, PTPRT, PIK3C3, CASP8, TNFRSF14, RAD51C, TOP1, ATR, ARID5B, RET, JUN, MAP3K4, HOXB13, PBRM1, CYLD, NRG1, FOXL2, STAG2, GNAQ, FGF9, KEAP1, FGFR1, IL10, MAPK3, GABRA6, H3-3B, FGF5, KLHL6, SMAD4, PAX7, PDCD1, RPTOR, NTRK2, FANCL, SMC1A, LMO1, SRC, E2F3, CTLA4, CHEK1, DNAJB1, B2M, PIK3CD, STK40, ARAF, POLR2F, PIK3CG, JAK1, CENPA, GNAS, BRD4, CCN6, ZBTB2, QKI, AURKB, MYCN, BBC3, PIK3CA, EIF4A2, PAK1, HSP90AA1, SUFU, SYNE1, SUZ12, ASXL2, CD79B, CDKN2C, GID4, EPHA5, PRKCI, AKT1, KEL, PAK5, MET, DOT1L, FGFR2, CRLF2, SMAD3, PRDM1, FGF19, DHX8, GNA13, COP1, KMT2A, ZNF217, RIT1, PIK3R2, INPP4B, PIK3R3, DAXX, MITF, H3C14, EPHB1, TENT5C, SMARCB1, SPEN, FGF23, NUP93, RAD54L, CDK6, GNA11, XRCC2, JAK3, VRK2, ITGBL1, BCL2L2, CCND2, PDPK1, SOX17, PTCH1, MTOR, RB1, ZFHX3, ZNF276, MAGI2, BTG1, XPO1, FGF2, GATA6, ERCC2, RAD52, FNTB, ETV1, HGF, TGFBR2, FLT4, PARP1, RBM10, ETV4, CDK12, ASXL1, GATA3, IDH2, MDC1, H3-5, ADGRA2, MRE11, RUNX1, BCL2, EIF4E, POLR1G, TGFBR1, ETV6, SDHC, RANBP2, FGF8, IGF2, KAT6A, ESR1, PIK3CB, PGR, CHEK2, TAF1, PPP2R1A, MAX, MSH6, CDKN1B, SLIT2, NKX2-1, NEGR1, CEBPA, TFRC, RAD51B, ERRFI1, AR, APC, PIM1, H3-3A, PDGFRB, FGF10, ARFRP1, H3C13, SNCAIP, DHX15, IRF2, EED, NF2, PPP6C, CD276, KDM6A, KDM5C, BCL10, PRKN, FANCA, TMPRSS2, STAT5A, MYC, KIT, CIC, PDCD1LG2, TP53, NTRK1, CEP128, MST1, RICTOR, MCL1, INPP4A, AKT3, BIRC3, TSHR, FBXW7, ERCC4, BORCS8-MEF2B, NCOA3, PAK3, CCNE1, TIMM8B, BAP1, FOXA1, H3C10, MLH1, EGFL7, H3C2, MLLT3, UTP23, HNRNPK, RERGL, RPS6KB1, CREBBP, MYOD1, HSD3B1, RASA1, NOTCH1, NPM3, CTNNB1, MYCL, NFE2L2, PPM1D, ABL2, ARID1A, SPOP, INHA, PTPRD, BMPR1A, GRIN2A, SLX4, FOXP1, H3-4, ALK, TFE3, BTK, ACTA2, ATRX, CDH1, H3C11, H2BC5, CXCR4, H3C12, NCOR1, IGF1R, CCND3, CSNK1A1, CALR, CSF1R, SDHA, EWSR1, OBSL1, TSC2, BRCA1, NUTM1, TRAF2, RPS6KB2, MPL, FANCD2, POLE, DNMT3B, CUL3, CHD2, MYD88, TCF7L2, CD74, PPP2R2A, IKZF1, BRAF, BCR, GPSM3, PRKDC, CARD11, ALOX12B, CBFB, LY9, IKBKE, BCL2L11, RAD50, FIP1L1, EP300, ACVR1, BLM, PAX3, EPHA7, SYK, PTPRS, MDM2, SMC6, EIF1AX, H3C15, OSMR, TRAF7, KRAS, SMO, FGF6, PRKAR1A, NFKBIA, NOTCH3, RUNX1T1, AXIN2, GATA1, ERBB4, MAP2K1, DHFR, ACVR1B, IL7R, GSK3B, H3C7, CCND1, MUTYH, PRAC2, SH2B3, CDC73, PLK2, SDHD, ERCC3, IFNGR1, MAP2K4, STAT5B, STT3A, PHF6, TBX3, FANCE, ERBB2, ANKRD11, DNMT1, IRF4, PNRC1, NOTCH4, ETV5, RPS6KA4, FLT1, REL, MRPS18C, TET1, PREX2, ID3, CERKL, EZH2, XIAP, PLCG2, YAP1, ARID2, GPS2, FLI1, MDM4, IRS2, ANKRD26, ERCC1, H3C8, NRAS, GATA4, SETBP1, H1-2, KLHL32, FANCF, ATM, STAG1, FGF4, FAM227B, IRS1, GREM1, VHL, PPARG, DCUN1D1, AURKA, AXIN1, PDK1, GATA2, ABL1, RMI2, RAD21, ERG, YES1, HRAS, LRP1B, RAC1, SETD2, FGFR4, MAP3K14, ABRAXAS1, TTC19, NBN, BIVM-ERCC5, ARID1B, BRCA2, KLF4, PIK3C2B, ERBB3, RAD51, CD79A, CTCF, ETS1, LZTR1, EML4, KDR, PMAIP1, ICOSLG, LAMP1, SHQ1, SDHB, MED12, PTPN11, CDKN1A, RAF1, INSR, VTCN1, BRIP1, HNF1A, LATS2, AXL, MSH3, BCORL1, ELOC, ERCC5, CBL, TMEM127, PHOX2B, WT1, U2AF1, PIK3C2G, UQCC5, POLD1, SMARCD1, MARCHF9, ZRSR2, IDH1, MSH2, PTEN, DDX41, EMSY, TCF3
